Paper: PMC5974295
Source: Rummagene, which extracts columns of genes from supplementary tables. Genes are given as human symbols even where the study used another organism, and not in the table's order.

Column: 41467_2018_4524_MOESM6_ESM.xlsx-vol1-anergic_sign_up; 41467_2018_4524_MOESM6_ESM.xlsx-vol2-anergic_sign_up; 41467_2018_4524_MOESM6_ESM.xlsx-vol3-anergic_sign_up; 41467_2018_4524_MOESM6_ESM.xlsx-final-Supplementary_Table_3_Gene_signature_of_tumor_induced_anergic_Marilyn_cells_as_compared_to_effector_cells_generated_in_tumor_free_mice
Caption: similar to that of mouse anergic cells (Supplementary Fig. 11a, b and Supplementary Data **3**)  Supplementary Data 3
Genes (142): ACTG2 ADCK5 AKAP7 ANKRD42 ARFGEF3 ARHGAP20 ARHGAP24 ASB3 ATP6V1G1 B3GNT2 BHLHE40 BMPR2 CAPN11 CAPN3 CCDC163 CCDC88A CD200R1 CD38 CD83 CELF3 CENPW CEP85L CFHR2 CHST11 COA5 COL4A4 COLQ COMMD3 CYP4B1 DSCAM DST DYNC2I1 EBI3 EDN2 EMC2 EOMES FAM151A FAM216A FERMT2 FIBCD1 FYRD1 GPHN GPR137 GSAP GSTM5 HPN HPX IL18 IL23A ING4 ITGA4 ITGA9 ITGB3BP ITM2A KCNA10 KCNIP2 KCNJ14 KIFC3 LAD1 LCLAT1 LCP2 LIMS1 LRRC30 LTA LYSMD2 MAN1C1 MARCKS MRPL27 MRPL45 MYO1E MYRFL NEK8 NOD1 NPEPPS NRN1 NUDT16L1 OCIAD2 OMG OSBPL6 PAIP2 PALB2 PBXIP1 PDCD1LG2 PDRG1 PGAP3 PLA2G4F PLXDC2 PLXNA2 PLXNA3 PPID PPIP5K2 PRELID2 PREP PTPRB RALBP1 RARG RBM5 RFLNA RGS16 RIDA RPH3A RPS15 RYR2 SCMH1 SEMA4C SERP1 SERPINC1 SFTPC SLAMF1 SLC22A15 SLC24A2 SLC35B3 SLC36A4 SLC52A2 SLC9B2 SMPDL3B SOX4 SPDL1 SPTB ST8SIA4 STARD3NL STX11 SUOX SWT1 SYTL2 TGFBR1 TMEM121B TMEM179B TMEM263 TMTC4 TNFSF4 TNFSF9 TRAM1L1 TRAM2 UFSP1 UPF3B USP11 VIPR2 VWA5A WHRN WSB1 XIAP
